Paper: PMC5529506
Source: Rummagene, which extracts columns of genes from supplementary tables. Genes are given as human symbols even where the study used another organism, and not in the table's order.

Column: 41598_2017_Article_6666.nxml--Gene
Caption: the nasal cartilage constructs using TRIzol after grinding them with a pestle. Total RNA (**1**)  RT-qPCR Primer SequencesACANCOL1A2COL2A1COL10A1SOX9YWHAZHOXC4HOXC5HOXC8HOXD3HOXD8FGFR1FGFR2FGFR3FGFR4
Genes (14): HOXD8 COL10A1 FGFR4 FGFR1 COL2A1 FGFR3 YWHAZ SOX9 HOXD3 HOXC5 HOXC4 FGFR2 COL1A2 ACAN
